Gene lists read by software from the paper's tables and supplementary files (Rummagene). Names were converted to human gene symbols, whatever the organism studied; row order is not kept.

Genes (11): PEX5, BACH2, IKZF1, B4GALT1, LAMB1, KMT5B, RECK, PRRT1, ST6GAL1, FUT8, SLC38A10
Column: annrheumdis-2014-207210.nxml--Locus
Caption: SNPs showing evidence of association with IgG N-glycosylation4 were analysed for association with RA (**table 1**)  Meta-analysis results, testing SNPs associated with glycosylation for association with RAST6GAL1IL6ST-ANKRD55IKZF1ABCF2-SMARCD3B4GALT1SUV420H1FUT8SMARCB1-DERL3SYNGR1-TAB1-MGAT3-CACNA1PRRT1HLA-DQA2, HLA-DQB2BACH2LAMB1RECKPEX5SLC38A10

Paper: PMC4717396
